Paper: PMC11816674
Gene lists read by software from the paper's tables and supplementary files (Rummagene). Names were converted to human gene symbols, whatever the organism studied; row order is not kept.

Column: cells-14-00152.nxml-Table_1-Gene_Name
Genes (6): CABP4, CABP5, CABP2, CABP7, CALN1, CABP1
